Paper: PMC7251111
Gene lists read by software from the paper's tables and supplementary files (Rummagene). Names were converted to human gene symbols, whatever the organism studied; row order is not kept.

Column: 41416_2020_772_MOESM2_ESM.docx-0-Table_SI_List_of_human_primer_used_for_screening_the_transcriptional_expression_of_glycosyltransferases_1
Genes (37): A4GNT, ABO, B3GALT5, B3GNT3, B3GNT5, B3GNT6, B3GNT7, B4GALNT2, B4GALNT3, B4GALT4, C1GALT1, CHPF, COLGALT2, FUT2, FUT3, FUT6, FUT9, GALNT12, GALNT3, GALNT5, GCNT1, GCNT3, HAS1, HAS2, HAS3, LFNG, MGAT3, PYGB, ST6GALNAC1, ST6GALNAC2, ST8SIA2, UGT1A6, UGT1A7, UGT1A8, UGT2B4, UGT2B7, UGT8

Column: 41416_2020_772_MOESM2_ESM.docx-2-Table_SIII_List_of_sgRNA_used_for_CRISPR_Cas9_editing_of_glycosyltransferases_in_PC_cell_lines_1
Genes (6): B3GNT3, B4GALNT3, FUT3, FUT6, GCNT3, MGAT3
